Paper: PMC8432849
Gene lists read by software from the paper's tables and supplementary files (Rummagene). Names were converted to human gene symbols, whatever the organism studied; row order is not kept.

Column: pgen.1009785.s011.xlsx-fig_2_b-Unnamed_0
Caption: GEO database (Accession number: GSE181534). The numerical data used for graphs are available in **S4 Table**  Excel of numerical data used for graphs.(XLSX)  Click here for additional data file
Genes (17): MED15 MED23 MED20 MED29 MED18 MED6 MED31 MED16 MED4 MED24 MED17 MED8 MED14 MED13 MED1 MED12 MED30

Column: pgen.1009785.s011.xlsx-Fig_5_b-Unnamed_0
Caption: GEO database (Accession number: GSE181534). The numerical data used for graphs are available in **S4 Table**  Excel of numerical data used for graphs.(XLSX)  Click here for additional data file
Genes (10): MED4 MED8 MED18 MED17 MED16 MED29 MED14 MED30 MED24 MED31

Column: pgen.1009785.s011.xlsx-Fig_6_j-Unnamed_0
Caption: GEO database (Accession number: GSE181534). The numerical data used for graphs are available in **S4 Table**  Excel of numerical data used for graphs.(XLSX)  Click here for additional data file
Genes (5): SCN4A ATP2A2 KCNJ3 CASQ1 RYR2

Column: pgen.1009785.s011.xlsx-fig_s3_b-Unnamed_0
Caption: GEO database (Accession number: GSE181534). The numerical data used for graphs are available in **S4 Table**  Excel of numerical data used for graphs.(XLSX)  Click here for additional data file
Genes (5): MED12 MED1 MED13 MED4 MED30
